Paper: PMC4935943 (part 2 of 3)
Gene lists read by software from the paper's tables and supplementary files (Rummagene). Names were converted to human gene symbols, whatever the organism studied; row order is not kept.

Column: srep28851-s2.xls-S3_-_SGBS_DE_probes-Unnamed_11
Caption: Supplementary File 2
Genes (1490): A4GALT AACS AAMDC ABCA3 ABCA6 ABCA8 ABCA9 ABCE1 ABCF2 ABCG1 ABI3BP ABL1 ABLIM2 ABLIM3 ABTB1 ABTB3 ACAA2 ACACA ACACB ACAD8 ACADM ACADVL ACAT2 ACCS ACER3 ACKR3 ACLY ACO1 ACO2 ACOT1 ACOT2 ACOT4 ACOX1 ACP2 ACSL3 ACSL5 ACSS2 ACVR1C ACY1 ACYP1 ADAM12 ADAM19 ADAM33 ADAMTSL1 ADCK1 ADCY3 ADCY4 ADCY9 ADD3 ADGRA2 ADGRG3 ADIPOR2 ADIRF ADISSP ADM ADPRS ADRA1B ADRB2 AEBP1 AFG2B AFG3L2 AGPAT2 AGPAT4 AGT AGTRAP AHNAK AIFM1 AK2 AK4 AK5 AKAP13 ALAS1 ALDH1L1 ALDH3B1 ALDH4A1 ALDH5A1 ALG14 ALG8 ALYREF AMER1 AMHR2 ANAPC15 ANKRD9 ANKS1A ANO6 ANTXR1 ANXA2R AOC2 AP1B1 AP3M1 APCDD1 APCDD1L APEX2 APH1B APIP APMAP APOBEC3G APOC1 APOE AQP11 AQP7 ARAP3 ARHGAP31 ARHGDIB ARHGEF19 ARHGEF3 ARPC1B ARPC4 ARRB1 ASAP1 ASAP3 ASB9 ASPM ASS1 ATAD3A ATL1 ATL2 ATL3 ATOSA ATP10A ATP1A2 ATP2B4 ATP5F1A ATP5MC1 ATP5PF ATP6V0E2 ATP6V1G2 ATP9A AXIN2 AXL AZGP1 B3GALT4 B4GALT5 BAALC BAIAP2L1 BAIAP2L2 BASP1 BBOX1 BCAP31 BCCIP BCKDHB BCL11A BCL2L10 BCL3 BDNF BEND6 BEX1 BEX3 BHLHE40 BIRC5 BLCAP BLVRA BMP1 BNC2 BNIP3 BOLA3 BPHL BPNT2 BST1 BST2 BTG2 BTN3A1 BUD23 BYSL C10orf120 C11orf96 C12orf75 C14orf180 C19orf12 C1QBP C1QTNF5 C1QTNF6 C1orf115 C1orf122 C1orf21 C22orf39 C2CD2 C3orf52 C3orf70 CA12 CA2 CA5B CABLES1 CACNA1C CACNA1I CACYBP CADPS CALB2 CALM1 CAMK1 CAMK2N1 CAP2 CASP1 CASZ1 CAT CATSPERE CAV2 CAVIN2 CBLB CBLN3 CBX7 CCDC102A CCDC74A CCDC74B CCDC92 CCL2 CCL5 CCNB1 CCNB2 CCNC CCND3 CCNH CCT7 CD109 CD2 CD320 CD36 CD59 CD7 CDC25B CDC42EP5 CDH13 CDK19 CDK2AP2 CDKN2C CDO1 CEBPA CEBPD CEMIP CENPF CEP85L CERT1 CES1 CFAP69 CFB CGNL1 CHCHD10 CHCHD3 CHCHD4 CHI3L2 CHMP1B CHMP2A CHN1 CHRDL1 CHST7 CHTOP CIDEC CILP CITED1 CKAP2L CKB CKMT1B CKS1B CLDN15 CLDN23 CLIP3 CLK4 CLMN CLSTN1 CLXN CLYBL CMSS1 CNR1 CNTFR CNTNAP1 COBLL1 COG5 COL11A1 COL15A1 COL16A1 COL4A5 COL4A6 COL5A1 COLEC12 COQ2 COQ3 COQ7 COQ9 CORO2A CORO6 CORT COX17 CPA4 CPEB4 CPED1 CPT1A CPT1C CPXM2 CRABP2 CRACR2A CRACR2B CRIP1 CRISPLD2 CRLS1 CRPPA CS CSAD CSDC2 CSNK2A1 CSPG4 CTBS CTDSP2 CTHRC1 CTNS CTPS1 CTSA CTSB CTSC CTSD CTSF CUEDC1 CUL4B CXCL1 CXCL12 CXCL14 CXCL2 CXCL6 CXCL8 CYB561 CYB5A CYB5R2 CYC1 CYCS CYP1B1 CYP27A1 CYP27B1 DAB2 DAZAP1 DBI DBNDD1 DBNL DCUN1D5 DCXR DDHD2 DDI2 DDX21 DECR1 DEPP1 DESI1 DGAT1 DGAT2 DGKE DHCR24 DHDDS DHODH DHRS11 DHRS3 DHRS7B DHTKD1 DHX58 DKK3 DLAT DLD DLGAP5 DLL1 DNAJC11 DNAJC18 DNASE1L1 DOHH DOK5 DOLPP1 DPT DPYSL3 DPYSL4 DSE DTWD1 DTWD2 DTX1 DUSP10 DUSP4 DUSP6 DYNLRB1 DYNLRB2 DYRK3 E2F5 EARS2 EBP ECE2 ECHS1 ECM1 EEF1E1 EEPD1 EFCAB3 EFEMP1 EFHC1 EFNB2 EFNB3 EFR3B EFTUD2 EGFLAM EIF1AY EIF3J EIF5A EIPR1 ELAPOR2 ELF4 ELK3 ELL2 ELOC ELOVL1 ELOVL4 EMCN EMILIN1 EML3 EMP1 EMP3 ENC1 ENG ENKD1 ENPP2 ENSA EPHX2 EPS15L1 EPSTI1 ERRFI1 ESPNL ESR2 ESRRA ESYT1 ETFA ETFDH ETV6 EVA1A EVA1B EVI2B EWSR1 EXOC6 EXOSC4 EXT1 F12 F5 FABP5 FADS1 FADS2 FAH FAIM FAIM2 FAM111A FAM156A FAM167A FAM174A FAM177A1 FAM20A FAM219B FAM43A FAM47E-STBD1 FAM50B FAM89A FAP FAR2 FARSA FASN FASTKD2 FASTKD4 FAT1 FAXDC2 FBLN1 FBLN5 FBXO32 FBXW5 FCRLB FERMT1 FES FEZ1 FFAR4 FGD3 FGFR3 FGFRL1 FGGY FGL2 FGR FHL1 FHL2 FICD FIS1 FKBP1A FLVCR2 FN1 FNDC1 FNDC4 FOSL1 FOXF1 FOXF2 FOXM1 FOXO3 FOXQ1 FPR1 FRMD6 FRMD8 FSD1 FSTL3 FUCA1 FURIN FUS FXYD5 FYN FZD2 FZD4 FZD5 G0S2 GABBR2 GADD45G GAL3ST4 GALNT16 GALNT5 GART GAS1 GAS6 GAS7 GBA2 GBE1 GCA GCDH GCNT1 GCSH GDF5 GET4 GFPT1 GFPT2 GFUS GGCT GHR GK5 GLE1 GLI2 GLIPR1 GLRB GLRX2 GLRX3 GLRX5 GLT8D1 GLT8D2 GLYCTK GMPPB GNB5 GNG2 GOSR2 GOT1 GP1BB GPAM GPC1 GPC3 GPC4 GPD1 GPD1L GPER1 GPN3 GPR161 GPR162 GPR180 GPSM2 GPT GPT2 GRAP GRB14 GRHPR GRK5 GRN GRPEL1 GSTA1 GSTM1 GSTO2 GTF3A GTF3C2 GYG2 GYS1 H2AC19 H3-3B H3C7 HACD1 HACL1 HACL2 HADH HADHB HAGH HAPLN1 HAPLN3 HCCS HCLS1 HCST HDAC7 HDDC3 HDIP1 HEATR5B HEBP1 HEG1 HESX1 HGH1 HHIP HILPDA HINT3 HIP1 HK2 HLA-A HLA-B HLA-C HLA-DMA HLA-E HLX HMBS HMGCS1 HNRNPA1 HNRNPA3 HNRNPAB HNRNPD HNRNPH1 HNRNPM HP HPGD HR HS3ST3A1 HS6ST1 HSD17B10 HSD17B12 HSD17B4 HSP90AA1 HSPA12A HSPA4 HSPA9 HSPD1 HTRA1 HTRA3 ICA1 ID2 IDH1 IDH2 IER5L IFFO1 IFI27L2 IFI30 IFI44 IFI44L IFIT1 IFIT2 IFIT3 IFITM1 IFITM3 IFRD2 IFT22 IGFBP4 IGFBP6 IGFBP7 IGSF3 IL11RA IL13RA1 IL15 ILF3 IMPA2 ING3 INKA1 INO80C INSC INSIG1 IQCK IQCN IRF2BP2 IRF9 ISG20 ISLR ISOC1 ISOC2 ITGA11 ITGA3 ITGA5 ITGA6 ITGA7 ITGB5 ITIH5 ITPK1 ITPR3 ITPRIP IVD JAG1 JAG2 JARID2 JHY JPT1 JUN JUP KANK1 KATNIP KBTBD8 KCNB1 KCND2 KCNIP2 KCNIP3 KCNJ13 KCNS3 KIAA1958 KIF20A KIF21A KIF4A KIF5A KIF5B KLB KLF11 KLF4 KLF9 KLHDC4 KLHL18 KLHL3 KLHL40 KRT7 KRT79 KRT8 KRT81 KYAT3 LAMA5 LAP3 LARS1 LARS2 LAYN LDHD LDLR LEP LEPR LETM1 LFNG LGALS12 LGALS9C LGMN LIPA LIPE LIPG LMO4 LNPEP LONP1 LONRF1 LOXL1 LOXL4 LPAR1 LPCAT3 LPIN1 LPL LRBA LRIG1 LRP10 LRP8 LRPPRC LRRC17 LRRC32 LRRC49 LRRC56 LRRC8B LRRN3 LRRN4CL LSM12 LTBP1 LTBP4 LTV1 LVRN LXN LY96 LYAR MAFB MAMDC2 MAMLD1 MANBA MAOA MAP2K3 MAP3K12 MAP3K5 MAP3K8 MAP6D1 MAPK3 MAPK7 MAPKAPK2 MAPRE1 MARCHF2 MARS2 MASP1 MB21D2 MBOAT2 MC1R MCAM MCAT MCCC1 MCFD2 MCM4 MCRIP2 MDH1 ME2 MED8 MEDAG MEGF6 MEIS3 MESP1 METRNL METTL21A MFAP2 MFAP4 MFSD6 MGARP MGAT3 MGST3 MICAL1 MICOS10 MIF4GD MKKS MKNK2 MLLT11 MLPH MLXIPL MMAB MMACHC MMD MMP23B MMP3 MNT MOAP1 MOCS1 MOGAT1 MPC1 MPC2 MPDU1 MPP2 MPPE1 MRAP MRAS MRC2 MRGPRF MRPL12 MRPL2 MRPL20 MRPL21 MRPL24 MRPL35 MRPL38 MRPL4 MRPL47 MRPL54 MRPS17 MRPS6 MRPS9 MRS2 MSMO1 MSRA MST1 MT1A MT1E MT1F MT1G MT1M MT1X MT2A MT3 MTARC1 MTARC2 MTFP1 MTG1 MTHFD1 MTHFD2L MTMR10 MTMR11 MTOR MTRR MUC1 MVD MVK MXRA7 MYADM MYO1D MYOF MYPN NAA15 NAAA NAALADL1 NCAPD2 NCBP2 NCOR2 NDRG4 NDUFA6 NDUFA9 NDUFAF3 NDUFAF4 NDUFAF5 NDUFB6 NDUFS8 NDUFV1 NECTIN3 NEDD9 NEFH NEIL2 NET1 NEURL1B NEURL2 NFKBIZ NFU1 NHLH1 NHLRC2 NINJ2 NIPAL2 NIPAL3 NKIRAS1 NLGN1 NLGN2 NLN NMB NME1 NMUR1 NNAT NOLC1 NOP16 NPAS2 NPC1 NQO2 NR1H3 NRCAM NRN1 NSD3 NSDHL NSMCE4A NTM NTNG1 NUAK1 NUCLEOLIN NUDT14 NUDT18 NUP35 NUP88 NUSAP1 NYNRIN OGDH OLFM1 OLFML1 OPA1 OR6C68 OSBP2 OSBPL11 OSBPL5 OSR1 OSR2 OVGP1 P2RX6 PA2G4 PAIP2 PAK1IP1 PALM2AKAP2 PALMD PAMR1 PANK1 PANX2 PAPSS1 PAQR8 PARL PARVA PARVB PAX3 PBK PCBD1 PCCA PCCB PCK1 PCLAF PCNX2 PCYT2 PDCL3 PDE3B PDE4B PDE7B PDE8B PDGFC PDGFRA PDGFRB PDGFRL PDHA1 PDHB PDHX PDIA6 PDIK1L PDP2 PDSS1 PDXK PDXP PECR PEMT PENK PEX14 PFAS PFKFB1 PFKFB3 PFKFB4 PGAM5 PGM1 PHETA2 PHGDH PHKB PHLDA1 PHOSPHO2 PI16 PICALM PIEZO1 PIM1 PIM3 PIN1 PISD PKD2L1 PLA2G4C PLAAT3 PLAAT5 PLAC8L1 PLAT PLAU PLAUR PLCXD1 PLEKHA2 PLEKHA7 PLEKHH1 PLIN1 PLIN4 PLP2 PLPP1 PLPP3 PMEPA1 PMVK PNPLA2 PODXL2 POLA1 POLD2 POLR2B POLR3K POPDC1 PPARG PPARGC1B PPFIBP1 PPFIBP2 PPIF PPIL1 PPIP5K1 PPM1B PPP1R1A PPP1R1B PPP1R9A PPP2R1B PPP2R2C PPP2R5A PPTC7 PRADC1 PRC1 PRDM8 PRDX2 PREB PRELID1 PRELID3B PRKACA PRKAG2 PRKAR1A PRKAR2A PRKCD PRKCZ PROS1 PRPS1 PRR11 PRR5 PRRT1 PRRX2 PRSS12 PRSS50 PRTFDC1 PRXL2A PSAT1 PSEN2 PSG4 PSG5 PSG6 PSG9 PSMB8 PSMB9 PSMC4 PSMD1 PSMD10 PSMD12 PSME3 PTGDR2 PTGDS PTGER3 PTGER4 PTGES PTGES2 PTGFR PTGR1 PTGS2 PTK7 PTPRF PTPRN PTRH1 PTS PUM3 PWWP2B PYCARD PYGL QDPR QSOX1 QTMAN RAB23 RAB2A RAB34 RAB3IL1 RAC2 RAC3 RANBP1 RARRES1 RASGRP2 RASL11B RASSF7 RAVER2 RBM28 RBM43 RBMS1 RBMX RBP4 RBPMS2 RCL1 REEP6 REPS2 RETREG1 RETSAT RGCC RGMA RGMB RGS11 RHBDF1 RHOF RHOT1 RIMKLB RIPK3 RMND5B RNF112 RNF125 RNF144B RNF41 RO60 ROR2 RPL29 RPL36A RPL6 RPP25 RPS15 RPS24 RPS26 RPS7 RREB1 RRP15 RRP7A RRP9 RSPH9 RSPO2 RSPO3 RTL9 RTN3 RTN4 RTN4IP1 RUBCNL RUFY3 RUVBL1 S100A13 S100A3 S1PR1 S1PR3 SAA1 SALL4 SAMM50 SCAMP5 SCARA3 SCARA5 SCD SCG5 SCGN SCP2 SCRG1 SCUBE3 SDC2 SDCBP2 SDF2L1 SEC11C SEC14L1 SEC23B SEH1L SEL1L3 SELENOI SEMA3G SEMA4F SEMA7A SERP2 SERPINA3 SERPINE1 SERPINE2 SERTAD4 SETD9 SEZ6L2 SFR1 SFXN4 SGCE SGK1 SH3BP4 SH3GLB1 SH3PXD2B SHC1 SHFL SHMT1 SIAH1 SIGIRR SIGMAR1 SIK2 SIRPA SIX2 SKIDA1 SLC16A14 SLC16A3 SLC16A4 SLC19A1 SLC1A3 SLC22A12 SLC22A23 SLC22A3 SLC22A4 SLC25A1 SLC25A10 SLC25A11 SLC25A13 SLC25A15 SLC25A18 SLC25A20 SLC25A23 SLC25A25 SLC25A35 SLC25A39 SLC25A4 SLC25A5 SLC29A1 SLC29A4 SLC2A3 SLC2A6 SLC2A8 SLC35B1 SLC38A12 SLC44A1 SLC45A1 SLC5A6 SLC66A2 SLC7A1 SLC7A10 SLC7A14 SLC7A7 SLC7A8 SLC8B1 SLC9A3 SLC9A6 SLC9A9 SLC9D1 SLCO3A1 SLTM SMAD3 SMIM43 SMIM5 SMOX SMPD1 SMPDL3A SNAI2 SNRNP25 SNRPA1 SNTB1 SNU13 SNX29 SNX33 SNX5 SOCS3 SON SORBS1 SORBS2 SORCS2 SORT1 SPARCL1 SPATA7 SPATA9 SPHK1 SPOCD1 SPON1 SPON2 SPRY1 SPRY4 SPSB1 SPTBN1 SQLE SRA1 SREBF1 SRGAP2 SRSF2 SRSF3 SRSF7 SS18 SSBP2 ST3GAL5 ST8SIA4 STARD5 STARD7 STAT5A STAT6 STIP1 STK17B STK26 STK32B STMN1 STPG2 STRBP STUB1 STX11 STXBP5 STXBP6 SULF1 SULF2 SUOX SV2A SYNE3 SYT11 SYTL2 TACSTD2 TALDO1 TAP1 TAPBP TAPBPL TBCE TCAIM TCEAL6 TCIRG1 TEAD4 TECR TEF TEK TENM4 TENT4A TENT5C TFAP2A TFB2M TFPI TFPI2 TGFB1I1 TGFB2 TGFBI TGM2 THBS1 THBS2 THBS3 THEM6 THRSP TIAM2 TIMM21 TIMM23 TIMP2 TIMP4 TIPE3 TLCD4 TLCD5 TLE1 TLE2 TLN2 TM4SF19 TM4SF4 TM7SF2 TMEFF2 TMEM11 TMEM120A TMEM126A TMEM131L TMEM150C TMEM164 TMEM167A TMEM170B TMEM204 TMEM33 TMEM44 TMEM45A TMEM91 TMSB15A TMX2 TNC TNFAIP3 TNFAIP6 TNFAIP8 TNFRSF11B TNFRSF14 TNFRSF19 TNFSF10 TNS3 TOGARAM2 TOM1L2 TOMM40 TOMM40L TOP2A TPBG TPD52L1 TPM2 TPST1 TPX2 TRANK1 TRAP1 TRARG1 TRDMT1 TRERF1 TRIB1 TRIM24 TRIM3 TRIM47 TRIP10 TRPC1 TRPV2 TSC22D3 TSHZ3 TSKU TSPAN13 TSPAN15 TSPAN33 TSPAN4 TSPAN5 TTC13 TTC39B TTC39C TUBB TUBB2A TUBB3 TUBB4B TUBB6 TUBG1 TXLNG TXNRD1 TYRO3 TYSND1 UBC UBE2C UBE2E2 UBE2G2 UBE3C UBOX5 UBQLN1 UBXN2B UCHL5 UCN UCP2 UFSP2 UNC93B1 UNG UQCR10 UQCRB UQCRC1 UQCRFS1 USP6NL UTP15 VAMP1 VASN VDAC2 VDR VEZF1 VKORC1L1 VLDLR VPS25 VWA5A VWA8 WDR12 WDR54 WDR55 WEE1 WNT3 WWC1 YARS2 YPEL3 YWHAZ ZBTB47 ZC3H12C ZCCHC24 ZDHHC1 ZDHHC12 ZDHHC18 ZFHX3 ZFP90 ZMIZ1 ZNF106 ZNF318 ZNF385B ZNF446 ZNF467 ZNF513 ZNF664 ZNF688 ZNF706 ZNF789 ZNF816 ZP1 ZPR1 ZSCAN31 ZYX

Column: srep28851-s2.xls-S3_-_SGBS_DE_probes-Unnamed_16
Caption: Supplementary File 2
Genes (2137): A4GALT AACS ABCA3 ABCA4 ABCA6 ABCA8 ABCA9 ABCB10 ABCB6 ABCB9 ABCC1 ABCC5 ABCC6 ABCD2 ABCF2 ABHD12 ABHD3 ABI2 ABI3BP ABLIM2 ABR ABTB3 ACAA1 ACAA2 ACACA ACAD8 ACAD9 ACADM ACADVL ACAP1 ACAT1 ACAT2 ACBD5 ACD ACHE ACLY ACO1 ACO2 ACOT1 ACOT2 ACOT4 ACP6 ACSL3 ACSS2 ACTA2 ACTG2 ACTN1 ACTN4 ACVRL1 ACY1 ACYP2 ADAM12 ADAMTS1 ADAMTS18 ADAMTS2 ADAMTS3 ADAMTS6 ADAMTSL1 ADAP1 ADAR ADARB1 ADCK2 ADCY3 ADCY6 ADCYAP1 ADGRA2 ADGRG6 ADGRL1 ADGRV1 ADIPOR2 ADIRF ADORA1 AEBP1 AFG1L AFG3L2 AGA AGBL5 AGPAT2 AGPAT4 AGPAT5 AGTPBP1 AGTR1 AHCTF1 AHDC1 AIFM1 AIG1 AK2 AK3 AK4 AK5 AKAP13 AKAP19 AKAP7 AKIP1 AKIRIN2 AKNA AKR1B1 ALDH1A3 ALDH1L1 ALDH3A2 ALDH3B1 ALDH3B2 ALDH4A1 ALDH5A1 ALDOA ALDOC ALG14 ALG9 ALKBH2 ALPL ALYREF AMBRA1 AMER1 AMY2A AMY2B ANAPC15 ANGPT1 ANGPTL1 ANK3 ANKRD1 ANKRD13A ANKRD33 ANKRD35 ANKRD37 ANKRD46 ANKRD50 ANKRD9 ANLN ANO3 ANPEP ANXA1 ANXA5 AOC2 AP1B1 AP3B2 AP5Z1 APAF1 APCDD1 APEX2 APH1B APIP APLN APOBEC3F APOBEC3G APOC1 APOOL APRT AQP11 AQP3 AQP7 ARAP1 ARCN1 ARFGAP1 ARFGEF2 ARHGAP23 ARHGAP42 ARHGEF16 ARHGEF19 ARHGEF37 ARHGEF5 ARHGEF6 ARK2C ARL4A ARMCX1 ARMH4 ARPC4 ARRB1 ARSJ ARSK ASB3 ASB6 ASB9 ASGR1 ASMTL ASPA ASPM ATL3 ATOSA ATOSB ATP1A1 ATP23 ATP2B4 ATP5MF ATP5PF ATP6V0A1 ATP6V0C ATP6V1B1 ATP6V1D ATP8B2 ATP9B ATXN1L ATXN2 AUH AURKA AVL9 AVPI1 AXIN2 AXL AZGP1 B3GLCT BAALC BAG5 BAIAP2L1 BANK1 BASP1 BAX BBOX1 BBS1 BCAP29 BCAP31 BCCIP BCKDHB BCL11A BCL2 BCL2L1 BCL2L2 BCORL1 BDH1 BDNF BEGAIN BEX3 BEX4 BFSP1 BGN BHLHE40 BHLHE41 BIN1 BLVRA BMPER BOC BOK BPHL BRCA1 BRD3 BRIX1 BTG1 BZW2 C10orf90 C11orf71 C11orf87 C12orf57 C12orf75 C14orf180 C14orf93 C16orf89 C19orf12 C19orf18 C1GALT1C1 C1QTNF5 C1R C1S C1orf115 C1orf198 C1orf21 C22orf39 C2CD4B C3orf52 C5 CA12 CA5B CABLES1 CAD CALB2 CALU CAMLG CAMP CAND2 CAP2 CASD1 CASP1 CASP3 CASQ2 CASTOR1 CASZ1 CAVIN2 CAVIN3 CBX2 CBY1 CCDC138 CCDC24 CCDC51 CCDC74B CCDC80 CCDC81 CCL13 CCL19 CCL2 CCM2 CCN1 CCN2 CCNA2 CCNB2 CCND1 CCNE1 CCSER2 CCT6B CD14 CD34 CD36 CD44 CD52 CD58 CD79B CD9 CDC25B CDC7 CDCA4 CDCA7 CDH10 CDH13 CDH6 CDIN1 CDK11A CDK14 CDK2 CDK5RAP1 CDK5RAP3 CDK6 CDKN2A CDKN2B CDKN3 CDO1 CDR2L CEBPD CEBPG CEMIP CENATAC CENPI CEP112 CEP128 CEP164 CEP55 CEP68 CERCAM CERS5 CES1 CETN2 CETN3 CFAP119 CFAP298 CFB CFDP1 CFL2 CGNL1 CHAF1A CHCHD3 CHEK1 CHI3L2 CHKA CHMP6 CHN1 CHPT1 CHST10 CHST3 CHST7 CIB2 CIPC CKAP2L CKB CKMT1B CKMT2 CLCA2 CLCN2 CLCN6 CLCN7 CLDN11 CLDN23 CLDND2 CLEC11A CLIC6 CLIP2 CLIP3 CLMN CLPTM1 CLPX CLTB CLU CLYBL CMTM1 CMTM3 CMTM6 CMYA5 CNN1 CNOT8 CNPY4 CNR1 CNRIP1 CNTFR CNTN3 CNTNAP1 CNTNAP3 COA1 COBLL1 COL11A1 COL15A1 COL16A1 COL18A1 COL1A2 COL24A1 COL4A6 COL5A3 COL6A1 COL6A2 COL6A3 COL7A1 COL8A1 COLEC11 COLEC12 COMMD6 COMMD7 COPS8 COQ2 COQ6 COQ7 COQ8A COQ9 CORO2A CORO6 COTL1 COX10 COX17 COX20 COX5A CPA2 CPA4 CPB1 CPE CPEB1 CPEB2 CPEB3 CPEB4 CPED1 CPNE1 CPNE7 CPT1B CPT1C CPT2 CRABP2 CRAT CREB3L2 CRIP1 CRISPLD2 CRLF1 CRPPA CRTAP CSF2RA CSGALNACT1 CSMD2 CSNK1A1 CSNK1E CSNK2A2 CSPG4 CSPG5 CSRNP1 CSRP2 CTDSPL CTNNAL1 CTNS CTRL CTSD CTSF CTSK CTSL CUL4B CUTC CXCL12 CXCL14 CXCL16 CYB561D2 CYB5B CYBA CYBRD1 CYC1 CYCS CYP11A1 CYP1B1 CYP2C18 CYP2R1 CYP2U1 CYP4F12 CYP4F22 CYSTM1 CYTL1 DAAM2 DAPK1 DBNDD1 DCAF16 DCLK1 DCLRE1A DCN DCUN1D4 DDHD2 DDIT4L DDO DDT DDX10 DDX18 DDX28 DENND1A DENND1B DENND2B DGAT2 DGKA DGKQ DHCR24 DHDDS DHRS11 DHRS4L2 DHRS7B DHX58 DIAPH3 DIPK1A DIXDC1 DKK1 DLAT DLGAP5 DLL3 DMAC2L DMGDH DMKN DMRTA1 DNAAF19 DNAJA3 DNAJB12 DNAJC18 DNAJC28 DOCK10 DOCK11 DOCK5 DOCK6 DOCK8 DOK5 DPYS DPYSL3 DPYSL4 DSP DTX3 DUS2 DUS4L DUSP1 DUSP23 DUSP3 DVL2 DYNC1I1 DZIP1 EBF2 EBP EBPL ECH1 ECHDC1 ECHDC2 ECHDC3 ECHS1 ECI1 ECM2 EDNRB EEF1B2 EEPD1 EFCAB11 EFCAB3 EFEMP1 EFHC1 EFHD1 EFNA1 EGR1 EHBP1 EHD1 EHD3 EHHADH EIF3F EIF4A1 EIF4A3 EIF4E3 ELANE ELF2 ELMOD3 ELOF1 ELOVL3 ELOVL4 ELOVL6 ELP5 EMC10 EMG1 EMILIN1 EMILIN2 EML2 EMP3 ENO2 ENOX2 ENPP2 ENSA EPB41L3 EPDR1 EPHA4 EPHB1 EPHB4 EPHX2 ERCC1 ERLIN1 ERRFI1 ESR2 ESRRA ETFA ETFB ETFDH ETFRF1 ETHE1 ETV6 EVA1A EVA1B EVC EXD2 EXOSC2 EXOSC4 EXTL2 EYS EZR F10 F5 F8A1 FABP7 FADS1 FADS2 FAH FAHD1 FAIM FAM110B FAM114A1 FAM131A FAM149A FAM153A FAM170B FAM20A FAM216A FAM219B FAM43A FAM47E-STBD1 FAM89A FANCE FAR2 FASTKD1 FAXDC2 FBL FBLIM1 FBLN1 FBLN2 FBN1 FBXL17 FBXL7 FBXO21 FBXO27 FBXO32 FBXO6 FBXO8 FBXW5 FCHO1 FCN1 FCRLB FCSK FDFT1 FDPS FECH FEZ1 FFAR4 FGF13 FGF2 FGFRL1 FGR FHL1 FHOD3 FIG4 FILIP1L FJX1 FKBP10 FKBP11 FKBP7 FLNB FLOT2 FLRT2 FLVCR1 FMN2 FMOD FN1 FNDC4 FNTB FOS FOXA2 FOXC2 FOXF1 FOXRED1 FOXRED2 FPR1 FRAS1 FRMD3 FRMD8 FST FSTL1 FUCA1 FURIN FXYD5 FYN FZD8 GAA GAB2 GABBR1 GABBR2 GABPB1 GADD45B GALE GALM GALNT16 GALR2 GARIN1B GARRE1 GAS1 GAS2L2 GAS7 GASK1B GATA2 GATAD1 GATB GATD3 GBGT1 GBP2 GCA GCAT GCH1 GCHFR GCNA GCOM1 GCSH GDPD5 GFM2 GFOD1 GFPT2 GFRA1 GFRA2 GHITM GHR GIMAP6 GINS4 GJC1 GK GKAP1 GKN1 GLDN GLI3 GLIS3 GLRX GLS GLUD1 GLUL GLYCTK GMPS GNL3 GOLGA1 GOSR2 GOT1 GP1BB GPAM GPAT2 GPC3 GPER1 GPM6B GPNMB GPR137C GPR34 GPR37 GPS2 GPSM1 GPSM2 GPT GPT2 GPX3 GRAMD1B GRAP GRB2 GREM1 GRIA3 GRK5 GRPEL2 GSDMC GSN GSS GSTA1 GSTM5 GSTZ1 GTSF1 GUCD1 GUSB GXYLT2 GYG2 GYPC H1-2 H2AC19 H2AC20 H2AC21 H2AC6 H2AC7 H2AC8 H2AJ H2AX H2BC11 H2BC9 H3-5 H3C10 H3C7 H4C3 H4C5 H4C8 HACD1 HACL1 HACL2 HADH HADHA HADHB HAGH HAGHL HAND2 HAPLN1 HAUS1 HAUS7 HAUS8 HBA2 HCAR2 HCAR3 HCLS1 HCST HDAC11 HDHD3 HEATR1 HEATR4 HECW2 HEG1 HEPACAM HES1 HES6 HES7 HEXB HEYL HIBADH HIC1 HIGD2A HINT2 HINT3 HIP1R HIPK2 HIVEP1 HIVEP2 HLA-B HLA-DMA HLA-DMB HLA-DPA1 HLA-E HLX HMBOX1 HMGCL HMGCS1 HMGN5 HMGXB4 HNRNPA0 HNRNPA1 HNRNPA1L2 HNRNPAB HNRNPU HOMER2 HOOK2 HOXA2 HOXB5 HOXB6 HOXB8 HP HPD HPGD HPS1 HROB HS3ST3A1 HSD11B1 HSD11B1L HSD11B2 HSD17B1 HSD17B10 HSD17B11 HSD17B12 HSPA12A HSPA2 HSPA4 HSPB7 HSPB8 HTRA3 HTT HVCN1 HYAL1 HYI HYLS1 ICA1 ICAM2 ID1 ID3 IDE IDH1 IDO2 IDS IDUA IER3 IFI16 IFI27L1 IFI27L2 IFI30 IFI35 IFI44L IFIH1 IFITM1 IFITM2 IFITM3 IFNE IFT122 IFT20 IFT38 IFT46 IFT70A IGBP1 IGF1R IGFBP2 IGFBP4 IGFBP6 IGFBP7 IKBIP IL11RA IL17RC IL17RE IL18R1 IL1B IL1R1 IL1R2 IL33R IL6 ILF3 IMPDH2 INF2 INKA1 INSIG1 INSYN1 INTS10 INTS6 INTU IPO9 IQCB1 IQCK IRAG1 IRF2BP2 IRF9 IRX2 IRX5 ISG15 ISG20L2 ISLR ITGA11 ITGA3 ITGA6 ITGB3BP ITIH1 ITPR2 ITSN1 IVD JADE2 JAK2 JHY JPT1 JUN KANK1 KAT2B KATNAL1 KATNAL2 KBTBD11 KCNAB1 KCNB1 KCND1 KCNIP2 KCNJ8 KCNK12 KCNQ3 KCTD12 KCTD6 KDELR3 KHDRBS3 KIAA1671 KIF1B KIF21A KIF22 KIF23 KIF26B KIF7 KIF9 KLB KLF10 KLF11 KLF2 KLF6 KLHL10 KLHL20 KLHL29 KLHL5 KMT2A KPNA5 KRT14 KRT16 KRT17 KRT18 KRT34 KRT77 KRT79 KRTAP1-5 KRTAP10-2 LACTB LACTB2 LAIR1 LAIR2 LAMA2 LAMA3 LAMA5 LAMB2 LAMB3 LAMC3 LAMP2 LANCL2 LARGE1 LBH LDAF1 LDB2 LDHD LDLR LDLRAD3 LETM1 LGALS12 LGR6 LIMCH1 LIMS2 LIPE LITAF LMBRD2 LMCD1 LMNB2 LMO3 LOC728392 LONP1 LONRF3 LOX LOXL4 LPAR1 LPCAT3 LPCAT4 LPGAT1 LPIN1 LRBA LRCH2 LRRC1 LRRC17 LRRC8A LSM2 LSS LTBP3 LTBP4 LTBR LUM LURAP1L LVRN LY6E LY86 LY96 LYAR LYN LYPLA1 LYSET MACIR MACROD1 MACROD2 MADD MAFF MAGED4 MAGEH1 MANBA MAP3K13 MAP3K6 MAP3K7CL MAP4K2 MAP4K4 MAP6 MAP7 MAP7D1 MAPK10 MAPK11 MAPK9 MAPKAPK2 MARCHF3 MARCHF4 MARCKSL1 MARCO MASP1 MAT2B MATN3 MC5R MCAM MCAT MCCC1 MCRIP2 MCTP1 MCUB MCUR1 MDH1 MDK MDP1 ME1 ME3 MECOM MECR MED17 MEDAG MEGF6 MEIS1 MEN1 MESP1 MEST MET METRN METTL23 MEX3D MFAP3L MFAP4 MFF MFN2 MGARP MGAT3 MGLL MGP MGST1 MGST2 MID1IP1 MID2 MIEF1 MIS18BP1 MKKS MKNK2 MLLT11 MLLT6 MLXIPL MLYCD MMAB MMD MME MMP11 MMP14 MMP15 MMP2 MMUT MN1 MOB3B MOGAT1 MORF4L2 MOSPD2 MOXD1 MPC1 MPC2 MPI MPIG6B MPP4 MRAP MRC2 MRGPRF MRM3 MROH8 MRPL11 MRPL32 MRPL37 MRPL38 MRPL41 MRPL46 MRPL54 MRPS15 MRPS18B MRPS33 MRTFA MSI2 MSMO1 MSR1 MSRA MT1F MT1G MT1M MT1X MTAP MTARC1 MTARC2 MTCH2 MTFP1 MTHFD1 MTHFD2L MTHFS MTMR11 MTSS1 MVB12A MVB12B MVD MVK MX2 MXRA7 MYADM MYBL1 MYC MYH10 MYH11 MYH9 MYL4 MYL9 MYNN MYO1C MYO5A NAA15 NAA38 NACAD NACC2 NADSYN1 NAP1L1 NASP NAT14 NAV2 NBEAL1 NCALD NCAM2 NCLN NCOA7 NCS1 NDC1 NDNF NDRG1 NDRG4 NDUFA9 NDUFB1 NDUFB4 NDUFS2 NDUFV2 NEDD9 NETO2 NEURL1B NEURL2 NFKBIZ NGF NHLRC3 NID1 NIP7 NIPSNAP3A NKD2 NLGN1 NLGN2 NMB NME1 NMRK1 NMUR1 NNMT NOB1 NOLC1 NOP56 NOTCH1 NOTCH3 NOTO NPC1 NPC2 NPHP1 NPHP4 NPM3 NQO2 NR1H3 NR2C2AP NR2F2 NR2F6 NR4A2 NRDC NRP1 NSDHL NT5DC2 NT5E NTM NTN4 NTNG1 NUCLEOLIN NUDT11 NUDT13 NUDT14 NUDT16 NUDT18 NUDT7 NUPR1 NXN NXPH4 NXT1 NYNRIN OAS1 OASL OCIAD2 ODAD1 OGDH OGFR OLAH OLFML2B OLFML3 OPN3 OPTN OR2A42 ORM1 ORM2 OSBP2 OSBPL11 OSBPL1A OSBPL5 OSBPL7 OSCP1 OSR1 OSR2 OTX1 OVGP1 OXCT1 OXNAD1 OXSM P2RX6 P2RY12 P3H3 P3H4 P4HA2 PABPC4 PAF1 PALLD PALM PALM2AKAP2 PANK1 PANX2 PAPPA PAQR4 PAQR7 PARM1 PARP3 PARVA PATZ1 PAX3 PAXBP1 PC PCBD1 PCBP2 PCCB PCED1B PCK1 PCNA PCOLCE PCSK5 PCSK9 PCYT2 PDE1A PDE1B PDE4B PDE7B PDE8B PDGFRA PDGFRB PDHA1 PDHB PDHX PDIA5 PDK1 PDK2 PDLIM1 PDLIM4 PDSS2 PDZD2 PDZK1 PECR PELI2 PELO PELP1 PEMT PENK PER3 PEX11A PEX14 PEX39 PFKFB1 PFKFB3 PFKFB4 PFKM PFKP PGBD2 PGGHG PGLYRP2 PGM1 PGP PHC2 PHETA2 PHF13 PHF14 PHF19 PHKA1 PHKB PHLDA1 PHLDA2 PHLDA3 PHLDB1 PHLPP1 PHTF1 PI16 PIBF1 PICALM PICK1 PID1 PIERCE1 PIEZO1 PIF1 PIGH PIGO PIGV PIK3IP1 PIK3R1 PILRA PIM1 PINK1 PIP4K2C PISD PITPNC1 PITRM1 PKDCC PKN3 PKP2 PLAAT4 PLAAT5 PLAGL1 PLAGL2 PLCB1 PLCD4 PLCXD1 PLCZ1 PLEKHA7 PLEKHF1 PLEKHG6 PLEKHH1 PLEKHH3 PLEKHO2 PLIN2 PLK4 PLPBP PLPP3 PLPP4 PLS3 PLTP PLXNA2 PMEPA1 PMP22 PNMA2 PNRC2 POC1A PODXL POGLUT2 POGLUT3 POLD1 POLD2 POLDIP2 POLR1C POLR2H POLR3H POMGNT1 POMGNT2 POR PORCN PPARG PPDPF PPFIBP1 PPFIBP2 PPIF PPIP5K1 PPM1H PPP1R14A PPP1R1B PPP1R3C PPP1R3D PPP1R9A PPP2R2D PPP3CC PPTC7 PQBP1 PRADC1 PRAF2 PRDX2 PREB PRG4 PRKAG1 PRKCD PROCR PRODH PRPF19 PRPF6 PRPS2 PRPSAP1 PRR3 PRR5 PRR5L PRR7 PRRT3 PRRX1 PRRX2 PRSS12 PRSS50 PRSS53 PRTFDC1 PRUNE2 PSAT1 PSEN2 PSG4 PSG5 PSG6 PSKH1 PSMB10 PSMB8 PSMB9 PTEN PTER PTGDS PTGES PTGFR PTGS1 PTGS2 PTK7 PTPA PTPN1 PTPN22 PTPRD PTPRF PTRHD1 PTTG1 PUS7 PWWP2B PYCARD PYCR1 PYGB QDPR QSOX1 QSOX2 QTRT1 RAB11FIP1 RAB11FIP3 RAB26 RAB31 RAB34 RAB38 RAB3IP RABAC1 RABL2A RAC2 RAMP1 RANBP1 RASAL2 RASIP1 RASL10B RASL11B RASSF2 RAVER2 RB1 RBBP8 RBM15B RBM20 RBM24 RBM38 RBM47 RBMS2 RBMX RBP1 RBP4 RBPMS RBPMS2 RCAN1 RCBTB2 RCC1 RCC1L RCE1 RCN3 RECK REEP6 RELN REPS2 RERGL RETREG1 REV3L RFTN1 RFTN2 RGCC RGN RGS10 RGS4 RHBDD2 RHBDL1 RHOT1 RIOK1 RIPPLY1 RNF125 RNF145 RNF220 RNF26 RNF31 RNF7 RNFT2 RNLS RNPC3 RNPS1 ROR2 ROS1 RP1 RPGR RPL10 RPL27A RPL28 RPL7A RPL9 RPLP0 RPP25 RPS15A RPS2 RPS26 RPS29 RPS4X RPS6KA2 RPS6KA5 RPSA RPUSD3 RRAGC RRAGD RRP7A RSPH3 RTL9 RTN1 RTN2 RTN3 RTN4 RUBCNL RUVBL1 RWDD2A RXRA RXRG S100A16 S100A4 S1PR3 SAAL1 SACK1A SACK1H SALL4 SARS2 SBSN SC5D SCAMP5 SCARA3 SCARA5 SCD5 SCG5 SCGN SCHIP1 SCMH1 SCML1 SCN4A SCNM1 SCRG1 SDC4 SDHA SDHAF4 SDSL SEL1L3 SELENOM SELENON SELENOP SELP SEMA3A SEMA5A SEPHS2 SERBP1 SERGEF SERINC2 SERINC3 SERP2 SERPINB1 SERPINB2 SERPINB6 SERPINB8 SERPINE1 SERPINE2 SERPING1 SERPINI1 SESN1 SETD9 SF3B6 SFRP1 SGCD SGCG SGK1 SGK2 SGPL1 SH2D3C SH2D5 SH3D19 SH3GLB1 SH3PXD2B SHC1 SHMT1 SHROOM3 SHTN1 SINHCAF SIRT2 SIRT5 SIX1 SIX2 SKAP1 SLC12A9 SLC15A3 SLC16A14 SLC16A2 SLC16A7 SLC18B1 SLC19A1 SLC1A1 SLC1A3 SLC20A1 SLC20A2 SLC22A12 SLC22A17 SLC22A23 SLC22A3 SLC22A5 SLC25A1 SLC25A13 SLC25A18 SLC25A20 SLC25A21 SLC25A29 SLC25A3 SLC25A33 SLC25A35 SLC25A37 SLC27A1 SLC29A1 SLC29A4 SLC2A1 SLC2A12 SLC2A4RG SLC2A5 SLC2A6 SLC30A7 SLC35F2 SLC35G1 SLC38A10 SLC39A8 SLC44A1 SLC44A2 SLC45A4 SLC4A4 SLC5A6 SLC66A2 SLC66A3 SLC6A15 SLC6A20 SLC6A9 SLC7A10 SLC7A7 SLC7A8 SLC9A6 SLC9B2 SLCO3A1 SLCO4C1 SLFN11 SMAD3 SMARCC1 SMIM11 SMIM43 SMN1 SMOX SMYD4 SNAI2 SNAP23 SNRK SNRNP40 SNRPA SNRPB SNRPB2 SNTA1 SNTB1 SNX1 SNX10 SNX21 SOCS2 SORBS1 SOWAHC SOX4 SPARCL1 SPATA2L SPATC1L SPDL1 SPIDR SPMIP6 SPON1 SPON2 SPP1 SPPL2A SPPL3 SPRED2 SPRY4 SPRYD4 SPSB1 SPSB2 SPTLC2 SQLE SQOR SRA1 SREBF1 SRI SRM SRPX SRPX2 SRSF3 SRSF7 SS18L2 SSBP2 SSC5D SSH2 SSR2 SSR4 ST3GAL2 ST3GAL6 ST7 STARD4 STAT4 STBD1 STC2 STEAP3 STIL STK32B STK39 STK4 STK40 STMN1 STMN3 STN1 STOML1 STRADB STX5 STXBP1 STXBP5 STXBP6 SUCLG1 SUGCT SUGT1 SULF1 SULF2 SULT1A1 SULT1A2 SUSD1 SV2A SVEP1 SVIL SWAP70 SWI5 SYDE2 SYN2 SYPL1 SYT11 SYT17 SYTL2 SYTL3 TAF12 TAF1D TAF5 TAGLN TAGLN2 TAGLN3 TANC2 TBC1D14 TBC1D4 TCEAL1 TCEAL3 TCEAL4 TCEAL8 TCEAL9 TCF7L1 TCF7L2 TCIRG1 TCP1 TCTA TECR TENM4 TENT5A TEX10 TF TFAP2A TFIP11 TFPI TFRC TGFB1I1 TGFB2 TGFB3 TGFBI TGFBR3 TGIF1 TGM2 TGM7 THBS1 THBS2 THOC5 THRSP THY1 THYN1 TIGD7 TIMM17B TIMP1 TIMP3 TINCR TINF2 TIPE3 TJP1 TJP2 TLCD3A TLE2 TLE3 TLE6 TLR3 TM4SF4 TM7SF2 TMBIM1 TMC6 TMED1 TMED3 TMEFF2 TMEM100 TMEM119 TMEM120A TMEM132A TMEM145 TMEM14A TMEM158 TMEM164 TMEM169 TMEM17 TMEM171 TMEM18 TMEM192 TMEM214 TMEM216 TMEM258 TMEM260 TMEM266 TMEM35A TMEM37 TMEM39B TMEM43 TMEM45A TMEM54 TMEM59L TMEM62 TMEM64 TMEM91 TMEM98 TMOD2 TMSB15B TMTC2 TNC TNFAIP1 TNFAIP3 TNFRSF10D TNFRSF11B TNFRSF1B TNFRSF21 TNIP1 TNK2 TNMD TNS2 TNS3 TOMM40L TOP1MT TOP6BL TP53INP2 TPD52L1 TPGS2 TPK1 TPM1 TPM2 TPMT TPO TPST1 TPST2 TPX2 TRAF3IP2 TRAF6 TRAM2 TRAP1 TRARG1 TRIB1 TRIL TRIM39 TRIP10 TRMT112 TRMT2B TRMT9B TRNP1 TRO TRPC1 TRPC4AP TSHR TSHZ2 TSPAN13 TSPAN33 TSPAN5 TSPO TST TTC39B TTC39C TTC5 TTLL7 TTPAL TTYH2 TTYH3 TUBB2A TUBB3 TUBB6 TUFT1 TUSC2 TUSC3 TWIST1 TWIST2 TXNDC16 TXNDC5 TXNRD2 TYMS TYRO3 UBA5 UBC UBE2C UBE2L6 UBL7 UBQLN1 UBR3 UBTD1 UBXN11 UBXN8 UCP1 UFSP2 UGGT2 UNC13B UNC93B1 UNG UQCC1 UQCC3 UQCR10 UQCRB UQCRC1 UQCRFS1 USF3 USP1 USP30 USP5 UTP14A UTRN UVRAG VAMP1 VAT1L VCAM1 VCL VCPKMT VILL VIT VKORC1 VKORC1L1 VPS53 VWA8 VWCE WBP2 WDFY2 WDR12 WDR13 WDR35 WDR41 WDR5 WDR54 WEE1 WIPF1 WIPI1 WNK4 WNT4 WNT5A XPC XPNPEP1 XRCC5 YARS1 YARS2 YBEY YBX2 ZBTB16 ZBTB42 ZBTB46 ZBTB7B ZBTB9 ZC2HC1A ZC3H10 ZDHHC14 ZDHHC9 ZEB1 ZFP36L2 ZMAT3 ZMIZ1 ZMYND11 ZNF106 ZNF219 ZNF22 ZNF230 ZNF274 ZNF280C ZNF324 ZNF35 ZNF385A ZNF385B ZNF391 ZNF423 ZNF467 ZNF471 ZNF503 ZNF519 ZNF565 ZNF581 ZNF598 ZNF613 ZNF641 ZNF77 ZNF814 ZNHIT1 ZNHIT6 ZSCAN16 ZSWIM4 ZSWIM8 ZYX
